Paper: PMC11995417
Source: Rummagene, which extracts columns of genes from supplementary tables. Genes are given as human symbols even where the study used another organism, and not in the table's order.

Column: HEX-28-e70251-s003.docx-0-Run_20_June_2024
Genes (16): RPS24, RPS28, RPS27, RPS17, PSMD1, RPS13, RPS20, RPS15, RPS18, RPS21, RPS5, RPS26, RPS25, RPS16, RPS23, RPS19
